Paper: PMC10674242
Source: Rummagene, which extracts columns of genes from supplementary tables. Genes are given as human symbols even where the study used another organism, and not in the table's order.

Column: pathogens-12-01373.nxml--Gene_Symbol; pathogens-12-01373.nxml--ENSEMBL
Caption: with the most expressive differential expression values are detailed in a top 20 table (**Table 1**)  Top 20 differentially expressed genes in Calu-3 cells 24 h after SARS-CoV-2 infection (0.5 MOI)ENSG00000174500ENSG00000241322ENSG00000116106ENSG00000175600ENSG00000105672ENSG00000183598ENSG00000173110ENSG00000139351ENSG00000101298ENSG00000141574ENSG00000169962ENSG00000170345ENSG00000160221ENSG00000089847ENSG00000122877ENSG00000074219ENSG00000088053ENSG00000198598ENSG00000196747ENSG00000131183
Genes (20): ANKRD24 EGR2 EPHA4 ETV2 FBXW10B FOS GATD3 GCSAM GP6 H2AC13 H3C13 HSPA6 MMP17 SECTM1 SLC34A1 SNPH SUGCT SYCP3 TAS1R3 TEAD2
